Source: Rummagene, which extracts columns of genes from supplementary tables. Genes are given as human symbols even where the study used another organism, and not in the table's order.

Genes (18): CTLA4 FOXP3 IFNG IKBKG IL10 IL2 IL6 IRGM PLCG2 RAG1 RIPK1 STAT1 STAT5B SYK TLR2 TLR4 TNF TNFRSF13B
Column: JCMM-28-e18127-s003.xlsx-genes_related_to_immunity-RAG2

Genes (19): ACSL4 AKR1C1 ALOX15 BECN1 CBS FTH1 GPX4 HMOX1 HSPB1 IREB2 NCOA4 NFE2L2 RAG2 SLC3A2 SLC40A1 SLC7A11 TFRC TP53 VDAC3
Column: JCMM-28-e18127-s003.xlsx-genes_related_to_ferroptosis-AIFM2

Genes (10): CEBPB EFEMP2 EPHA3 KLF4 MAFF PENK PPP1R15A RASIP1 SPEN UBAP1
Column: JCMM-28-e18127-s002.xlsx-Sheet1-Hub_targets_PDB_ID

Paper: PMC10853600
